Paper: PMC7935551
Gene lists read by software from the paper's tables and supplementary files (Rummagene). Names were converted to human gene symbols, whatever the organism studied; row order is not kept.

Column: fcell-09-595159.nxml--Substrates_1
Caption: All USP4 subdomains have been found to play a role in substrate recognition (**Table 1**)  Substrate-binding domains in USP4RIG-IRhebS9BRAPHDAC2ARF-BP1TAK1RNPS1
Genes (5): RIGI, RNPS1, HUWE1, BRAP, HDAC2
